Gene lists read by software from the paper's tables and supplementary files (Rummagene). Names were converted to human gene symbols, whatever the organism studied; row order is not kept.

Genes (292): AFF1 AGO1 ARHGAP35 ARID1B ARID2 ARID3A ARNT ASH1L ATF1 ATF2 ATF3 ATF4 ATF7 BACH1 BCLAF1 BCOR BDP1 BHLHE40 BMI1 BRCA1 BRD4 BRD9 BRF2 CBFA2T2 CBFA2T3 CBX1 CBX2 CBX3 CBX5 CC2D1A CCAR2 CDC5L CEBPB CEBPZ CHAMP1 CHD1 CHD2 CHD4 CHD7 COPS2 CREB1 CREB3L1 CREBBP CREM CSDE1 CTBP1 CTCF CTCFL CUX1 DACH1 DDX20 DEAF1 DNMT1 DPF2 E2F1 E2F6 E2F7 E2F8 E4F1 EGR1 EHMT2 ELF1 ELF4 ELK1 EMSY EP300 EP400 ESRRA ETS1 ETV6 EWSR1 EZH2 FIP1L1 FOSL1 FOXA1 FOXK2 FOXM1 FUS GABPA GABPB1 GATA1 GATA2 GATAD2A GATAD2B GMEB1 GTF2F1 HCFC1 HDAC1 HDAC2 HDAC3 HDAC6 HDGF HES1 HLTF HMBOX1 HNRNPH1 HNRNPK HNRNPL HNRNPLL HNRNPUL1 IKZF1 ILF3 IRF2 JUN JUNB JUND KAT2B KAT8 KDM1A KDM4B KDM5B KHSRP KLF16 L3MBTL2 LARP7 LEF1 MAFF MAFK MAX MAZ MBD2 MCM2 MCM3 MCM5 MCM7 MEF2A MEIS2 MGA MIER1 MITF MLLT1 MNT MTA1 MTA2 MTA3 MXI1 MYBL2 MYC MYNN NBN NCOA1 NCOA2 NCOA4 NCOA6 NCOR1 NELFE NEUROD1 NFATC3 NFE2 NFIC NFRKB NFXL1 NKRF NONO NR0B1 NR2C1 NR2C2 NR2F1 NR2F2 NR2F6 NR3C1 NRF1 NSD2 NUFIP1 PCBP1 PCBP2 PHB2 PHF20 PHF21A PHF8 PKNOX1 PML POLR2A POLR2B POLR2G POU5F1 PRDM10 PRPF4 PTBP1 PYGO2 RAD21 RAD51 RB1 RBBP5 RBFOX2 RBM14 RBM15 RBM17 RBM22 RBM25 RBM34 RBM39 RCOR1 RELA REST RFX1 RFX5 RLF RNF2 RUNX1 SAFB SAFB2 SAP30 SETDB1 SFPQ SIN3A SIN3B SIRT6 SIX5 SKIL SMAD1 SMAD2 SMAD5 SMARCA4 SMARCA5 SMARCB1 SMARCC2 SMARCE1 SMC3 SNIP1 SNRNP70 SOX6 SP1 SPI1 SREBF1 SRF SRSF1 SRSF3 SRSF7 SRSF9 STAT5A SUPT5H SUZ12 TAF15 TAF7 TAF9B TAL1 TARDBP TBL1XR1 TCF12 TCF7 TCF7L2 TEAD4 THAP1 THRA THRAP3 TOE1 TRIM24 TRIM25 TRIM28 TRIP13 U2AF1 U2AF2 UBTF USF2 XRCC3 XRCC5 YBX1 YBX3 YY1 ZBED1 ZBTB11 ZBTB2 ZBTB33 ZBTB40 ZBTB5 ZBTB7A ZBTB8A ZC3H11A ZC3H8 ZEB2 ZFP36 ZFP91 ZHX1 ZKSCAN1 ZMIZ1 ZMYM3 ZNF143 ZNF184 ZNF24 ZNF274 ZNF280A ZNF282 ZNF316 ZNF318 ZNF384 ZNF407 ZNF592 ZNF639 ZNF830 ZSCAN29 ZZZ3
Column: can-23-2397_table_s3_suppst3.xlsx-Supplemental_Table_5-Unnamed_3

Genes (277): ACAD10 ACLY ADAM15 ADAMTS13 ADCY7 ADGRB1 ADH1A ADH1B ADH4 ADH5 ADH6 ADH7 ADIPOQ ALDH2 ANAPC7 ANKRD50 ANP32A APOBEC2 ARC ARHGEF2 ARHGEF37 ARPC3 ASH1L ATP2A2 ATXN2 BAK1 BGLAP BRAP BRD7 BTBD10 C4orf17 C6orf15 C7 CACFD1 CARD6 CASP10 CASP8 CATSPERT CCDC117 CCHCR1 CCT3 CDSN CEL CEP192 CEP76 CFLAR CHEK2 CLIC6 CLK2 CLPTM1L CNEP1R1 CNP CORO2B COX4I2 CSNK1A1 CYP11B1 CYP11B2 DAP3 DCST1 DCST2 DDX39B DEFB115 DEFB116 DEFB118 DEFB119 DEFB121 DEFB123 DEFB124 DNAJC7 DPH1 DPM3 ECRG4 EFNA1 EFNA3 EFNA4 EIF1 ERP29 FAM216A FDPS FKBP10 FLACC1 FLAD1 GAST GBGT1 GLMP GML GON4L GPN3 GPX5 GPX6 GRM4 GRPEL2 GSPT1 GTF3C5 GUCY2F H2AC11 H2AC12 H2BC11 H4C9 HAP1 HCN3 HEATR3 HELLS HIC1 HM13 HSCB ID1 IFT81 IGFBP2 IGFBP5 IL17B IP6K3 ITPR3 JUP KHDC4 KLHL10 KLHL11 KRT13 KRT14 KRT15 KRT16 KRT19 KRT9 KRTCAP2 LAMTOR2 LEMD2 LENEP LMNA LPCAT1 LY6D LY6K LYPD2 MAPKAPK5 MASP1 MCCD1 MED22 METTL16 MEX3A MICA MICB MLN MNT MROH2B MSTO1 MTTP MTX1 MUC1 NAA25 NFYA NKAPL NOC3L NOX5 NT5C3B NXT2 OARD1 OVCA2 P3H4 PAQR6 PBXIP1 PCYOX1L PDE4D PGBD1 PHETA1 PKLR PMF1 PMVK POLR1H POM121L2 POU5F1 PPARGC1B PPP1R11 PRKAA1 PRSS16 PSCA PSORS1C1 PSORS1C2 PTGER4 PTPN11 PTPN2 PYGO2 RAB25 RAD9B RALGDS RCAN1 REM1 REXO4 RIT1 RNF39 RPH3A RPL37 RPL37A RPL39L RPL6 RPL7A RSL1D1 RTP1 RUNX1 RUSC1 RXFP4 SCAMP3 SEH1L SEMA4A SGSM2 SH2B3 SHC1 SLC12A7 SLC25A44 SLC2A6 SLC50A1 SLC6A18 SLC6A19 SLC6A3 SLURP1 SLURP2 SMARCAL1 SMG5 SMG6 SNX29 SPESP1 SRR SSR2 ST6GAL1 STKLD1 STRADB SURF1 SURF2 SURF4 SURF6 SYT11 TBC1D12 TCF19 TENT4B TERT THBS3 THEM6 TMEM116 TMEM79 TNFRSF17 TNP1 TRAFD1 TRAK2 TREM1 TREM2 TREML1 TREML2 TREML4 TRIM10 TRIM15 TRIM26 TRIM31 TRIM40 TRIM46 TRMT10A TSACC TSPO2 TSR1 TTC33 UBQLN4 UNC5CL UQCC2 UXS1 VPS29 XBP1 YY1AP1 ZBTB7B ZC3H7A ZKSCAN3 ZKSCAN4 ZKSCAN8 ZNF165 ZNF184 ZNF391 ZNRF3 ZSCAN16 ZSCAN23 ZSCAN31 ZSCAN9
Column: can-23-2397_table_s5_suppst5.xlsx-Supplemental_Table_2-Unnamed_7

Genes (6): CHEK2 LMNA OARD1 PTPN2 RUNX1 UXS1
Column: can-23-2397_table_s6_suppst6.xlsx-Table_S6A-Unnamed_20

Genes (5): CHEK2 LMNA PTPN2 RUNX1 UXS1
Column: can-23-2397_table_s6_suppst6.xlsx-Table_S6B-Unnamed_18

Paper: PMC11247317
